Paper: PMC11307690 (part 1 of 2)
Gene lists read by software from the paper's tables and supplementary files (Rummagene). Names were converted to human gene symbols, whatever the organism studied; row order is not kept.

Column: mmc1.xlsx-Table_S2-Supplementary_Table_S2_Binding_profile_of_BLU0588_and_BLU2864
Genes (25): ROCK2 MAP2K4 PKN1 LATS2 PRKX NUAK2 PAK4 PRKCD HASPIN MAP2K3 GRK7 NUAK1 PAK5 RET PRKCE MYLK4 MAP2K1 STK33 PRKG1 MAP3K19 ROCK1 MAP2K2 CDK13 GRK1 PRKG2

Column: mmc1.xlsx-Table_S2-Unnamed_4
Genes (26): MAP3K19 MAP2K1 IKBKB PRKG2 NUAK1 PRKX PKN1 PRKCE MYLK4 ROCK2 MAP2K3 GRK7 HASPIN MAP2K4 PRKCD RET LATS2 GRK1 MAP2K2 ROCK1 PAK5 BMP2K NUAK2 PRKG1 PAK4 STK33

Column: mmc1.xlsx-Table_S4A-Supplementary_Table_4A_Consensus_PRKACA_shRNA_modulated_genes; mmc1.xlsx-Table_S6A-Supplementary_Table_6A_Genes_modulated_by_BLU0588_compared_with_FLC-related_genes_in_the_Simon_et_al_dataset; mmc1.xlsx-Table_S7A-Supplementary_Table_7A_Genes_modulated_by_both_BLU0588_treatment_and_shRNA_knockdown_and_with_inverse_modulation_in_FLC
Genes (1368): GINS1 SEZ6L2 ZNF23 CD248 FZD8 KIF26B FTO PTGFRN STXBP1 ASPHD1 GOLGA6L9 COXFA4L2 CCNO ANO2 CENPK NOL3 NTS GRM5 ISG20 CA12 NRXN3 CMKLR2 CRYM OR6A2 FOXF2 RASEF UNC13A SLC45A1 ASNS SATB2 BAIAP2L2 B9D1 TMEM178B F2RL1 VARS1 SULT2B1 GLS CLDN5 E2F1 SORT1 MT3 GDF15 LIPH EPHX4 TRIM59 CCDC177 SPATS2 PITX1 SNPH ZNF703 SLC6A9 POLR3G GJC1 EPB41L1 ST6GALNAC4 CMTM4 TGM3 NRG2 USP54 MALL AKR1B15 APLN DPP10 DKK1 OTUD7A RANBP17 SLC25A24 SMOX OLFML2A LGI2 PCNX2 PTPN5 SLC6A8 TNFRSF21 GTF2IRD1 SFRP4 SGPP2 ERFE PPIA TRIM31 ARMC9 PLEKHG2 KYNU PDE1C CDYL2 IER5L TMEM132A FLAD1 OTOG CFAP20DC MAP1LC3B2 H3C4 POU5F1 TRPC6 LAMC1 COL5A1 EVA1C LRRC37A3 CDH17 ADAMTS6 ALDH1L2 GNA12 LIMK2 H1-6 PODXL CCDC13 CRLF2 BDNF ANXA2 CCDC102B HSPA12A TOX CABYR AHI1 BFSP1 RACGAP1 PDE10A CDKN2A CDH6 SYT13 GSN DUSP8 DIO2 GRAMD1A TOP2A PPP1R13L GULP1 ORC1 ZMAT3 PM20D2 SRRM3 TMEM200A POLN STEAP1 MYO1E ANKS6 PLCB4 COQ9 PCDHGB2 MRAP2 TMEM163 DOK5 NME1 ABHD4 SPOCD1 ERMP1 CYP17A1 KIF14 EHD2 CHCHD3 GALNT5 UBE2C DRC11 MAP1B NOMO1 SLC35B4 DAGLA PPARGC1A EGF GTF2E1 ULBP1 FKBP11 RBM44 CPXM1 EDA2R SOX11 OR2AG2 MRAP RPGR TAFA5 GHRHR PRR15 POLR2C CRCP TENM4 CYP1B1 ABCF2 PTCHD4 LHFPL5 TCF23 CCDC78 C2orf66 OLAH ZFP69B BUB1B URB1 MGAT5B CENPF PCDHB10 HAGHL CDC45 RBM20 E2F7 IRX3 AKTIP GAREM2 ADAT1 MMP2 STRA6 PRDM6 HNF1B CHST8 SKA1 FAM167A FA2H MCAM GRK7 PPP2R2C COL1A1 AS3MT CA5A NUF2 ELOVL3 CFAP96 NEB KCNN3 GABRQ COL1A2 HHIPL2 GALNT12 ZIC2 ZNF154 ASRGL1 DHRS7 TMEM144 ZNF382 INSYN2A COL8A1 CPD VSIG1 JAG2 GLA MINDY4 HOPX NEK2 FAM86B1 TC2N RASSF9 ARHGAP11A CORO2A DNAAF5 FOXS1 SP140 BCAT1 NOX4 CD34 PHPT1 MECOM LCN2 BLM FBXL18 ESRRG SLC38A12 E2F8 PFKM HHATL TLCD1 FRRS1L MEAK7 KIAA1549 CDKN3 HCN1 PDE3B APLP1 SMCO2 ANO4 LDHB GALNTL6 AREG CHEK1 ATP2B4 SLC7A5 PALLD PIERCE2 FHDC1 TRPM2 FSTL4 CDCA7 BEST3 ALDH18A1 GLCE CLCF1 HEG1 SLC7A1 TMC1 TRIM40 H2AC4 TAX1BP3 SH3RF3 HTRA1 STC2 MID1 ETV4 FAM111B OSBPL9 ASIC1 MUC3A SFMBT2 ATR S100A3 SCN4A DSEL CLIP4 NAV1 CDK1 C6orf163 DOCK5 TMC7 KATNIP GREM2 BEND3 GAL3ST4 GRM7 SLC2A5 GPI SLC6A11 CACNB4 MN1 SLC25A15 PRKACA LIMK1 ZNF365 ARHGEF5 SLC22A5 GPRIN1 OSMR HTATIP2 SMKR1 GABRB3 DIPK2B MARCHF4 ITGA6 MUC13 TICRR UNC119B FOXM1 RRS1 ULBP3 H2BC11 MND1 CCDC85A HTR2A UBE2T PCDHGA5 HIGD1B PRODH SLC26A7 ITGAV FBXO36 EARS2 CLGN CACNA1D BRSK2 LHX6 HYOU1 NOX1 EFNA5 RRM2 LVRN C1orf198 GABRD PPAT MCM4 CYP19A1 MMP10 KIF21B FAM81A C2CD4A XPR1 GRAMD4 H2BC3 COL15A1 UNC5B LPCAT1 PCDHGB1 TMEM119 CD109 KCNU1 PLA2G4E SULF2 NIPAL2 MYEF2 CBX8 PDGFRL CELSR3 CSMD2 RHBDD2 GXYLT2 CEP128 ARL14 CCNF AHNAK2 PAEP PFKP PCM1 SPOCK1 FAM177B TAS2R5 MACROH2A2 TMC5 PCDHGA8 ARHGEF39 HSPB6 IGSF9B SLC6A6 NT5DC2 ADAMDEC1 GRIA3 LETM2 GOLM1 EBF1 PLA2G2C ABCA12 GNAL ADSS1 ADAM22 PCDHB8 FSD1L PAK3 BDKRB1 ABLIM2 FST KRT86 SLC52A3 DNAH17 PTPN14 NPAS2 ALDH1A2 PDGFRB STXBP4 SRSF12 CLEC18B INTS9 B3GNT3 OR51E2 ARFGEF3 GPD1L RASL12 CDH13 COL6A5 GSDME VWF AHRR MYH4 SLC26A9 MED9 ADAMTSL5 ATP6V1B1 EBF2 SIX1 AMFR GPC2 PLVAP INPP4B KCNE4 DPEP1 SPTBN5 CEMIP2 FOXQ1 RASGEF1A SCG2 TTYH2 UCHL1 KLHDC7B GPR107 MKI67 EEF2KMT CACNA1C EREG RHOQ NOTCH3 APOO RGS17 STXBP5 XKRX ZC3H12B ATP2A1 CFAP119 TNFSF4 CSPG4 DDIT4 KIF24 BLVRA MPHOSPH6 NHS IARS1 HACD1 ST8SIA5 HSP90AA1 PDX1 EYS CALCB MUC5B ITPKA MLEC RBPMS BBS2 HAS3 TMEM217 HSPH1 ALPK3 PRAMEF2 IGFBPL1 GTPBP4 HAPLN1 NKX2-3 ACLY PHLDA2 LEF1 CERCAM ABCA2 C8G ZNF683 CFAP263 AAK1 NBEA GPX8 PCDHGA4 PCSK1 GGN LRRC73 LRRC1 TMED3 PDGFA SHCBP1 HOXD9 HOXD1 HAVCR1 LEP ACSL4 LAMA1 XKR6 HOXD3 PRRG3 TLCD2 USB1 COL5A3 IGDCC4 PCED1B TNFRSF12A TLL2 RAB6B ATP8B3 PIMREG SLC2A1 CERKL SLC35G2 ASB15 GPR150 PDF LTBP2 DCAF4L1 FBN1 ABHD17C COL17A1 RUNX1 CCNA2 COL4A1 NPNT H1-2 AGA CEP55 OGFOD1 NALF1 H2AC11 THBS2 UNC13B BUB1 PLCH1 EBF3 STK32B COX4I2 PSMD14 LZTS1 CKS2 SFN DEFB1 FZD2 CXCL16 NT5C3A ETV1 SPINK1 TTC39A CIAPIN1 HES4 MMP14 WNT16 BCAR1 RASSF6 CHST6 TLCD5 ZNF385D BCL2L2-PABPN1 PSORS1C1 ADRA2A RGS6 TBC1D31 CPNE7 PLEKHH1 RPS6KA2 TEDC2 GPR68 CCDC88C KIF18B OR51E1 NOVA1 SLC6A17 C10orf90 GOLT1B IGF2BP3 OSBPL3 ADGRG1 AAGAB PLCD3 ENDOD1 CA5B PPP1R3D TNFRSF10A DKK2 MAP1LC3B DLGAP5 PLCE1 PSME3 MAP3K9 BEND6 TRIM8 BAG2 ITGB4 FANCI ESM1 MANF KDELR3 BMP8A ABCA7 GALNT10 GLIS3 MYO5C TRIM46 SERPINB3 ENTPD1 LGALS3 CDH24 TXNDC17 HKDC1 LAPTM4B FNDC3A VAX2 COL9A1 ANOS1 ARHGAP36 AIFM2 SLC22A23 EME1 GABRE SLC35C1 CTHRC1 KCNE5 DNAJC6 ZNF724 CDC20 E2F5 CPLX1 IQGAP3 ANKRD22 AP1S3 ZXDB KIF2C SLC38A1 S100P SLC7A6 DOK4 GALR2 XKR3 SLCO1C1 RASD1 SOX12 TSPAN13 PCDHB11 SLC7A11 PPP1R36 DYDC2 SHISA2 MAFK TICAM2 GMDS SPX NKX1-2 SACK1A ULBP2 CDKN2B SCIN PARM1 BDKRB2 RAP1GAP RPS6KL1 CSGALNACT1 MPV17 SERTAD4 NPFFR2 C20orf96 XRCC2 HJURP P4HA2 ENOX1 ARL2BP BMP8B NMNAT2 ADAM32 RGCC CCDC136 FGF7 KNDC1 PTPRU GPR63 ESCO2 TCN1 MMP1 ATP1B1 EFEMP1 CCR8 BORCS5 ZWINT ABCC5 PCDH17 SLC22A12 ERBB2 LOXL2 OR2D2 TNRC6C MGAT3 FOXL1 GJA5 LHCGR FAP ERCC6L MYRF MAB21L3 N4BP3 SEMA5B ADAT2 TSHZ2 MCM10 C1QL1 H2AC15 ZNF57 HEYL ACKR3 KRT7 ANKRD18A ADCY2 PCDHB13 SLC36A1 PDE4B PLPPR4 PPP1R3G FASTKD1 STS DDIT4L MYOF TCAF2 AGR2 NXPH4 MPZ PIP4P2 CENPO LRP8 COL4A2 ENO1 PITPNM1 CDC25C PAQR4 VSX1 RELL2 RHOBTB2 VASH2 ACYP1 SAPCD2 NR4A2 QRFPR EFCAB12 MCTP2 MBOAT4 ZMYND15 SERHL2 H2AC12 IQCE YIPF6 ANKRD52 MAP1A MAPT C3orf52 AKAP12 DRC4 TPBG CAP2 MMP11 YWHAG HK2 LANCL1 TM4SF5 RTL8B NCR3LG1 TMEM273 NPY5R CCNB2 PLEKHA8 PDZD2 DNAAF3 RBM24 UNC5D MYOM3 TMEM108 TAS2R3 LBP MTHFD1L ZNF695 PLA2G2A RARRES1 G6PD OXCT1 E2F3 BMAL2 NTM CKB TYMS CCT5 ECT2 GPR37 RGS9 TOGARAM2 FBXO25 DPCD SLC27A4 TPBGL ADD2 GLP1R CARMIL1 MATN3 PTPDC1 ADAMTS18 EGLN3 SLC25A12 FNDC1 SGIP1 RHOF PIERCE1 COL22A1 TMTC2 CLIC5 EIF4G3 KLHL29 F13A1 DPY19L1 DNAAF1 UBXN10 KRT222 CD46 TMEM45A ABCB5 ANLN EZR ATIC RFLNA PKP1 DNAH5 CD200 TMEM145 FOXC1 FKBP1C FBXL8 PCNT PON2 RASGRF2 DPYSL4 SH3PXD2B ZNF233 SLC44A3 CPE CDK6 GK SULF1 TXNRD1 SLCO5A1 SLC5A6 USH1C BCL11A HELLS ATP8A2 PAQR5 INTU RECQL4 ADAMTS15 RASD2 NPTX2 ORC6 PMEPA1 LAMB4 IL32 KIAA0319 COL10A1 KLC2 DCDC2 KSR1 H4C9 H2AC6 CATSPERB HSF4 EDIL3 ROBO1 LOX WWC1 COL5A2 KPNA2 VWA7 CHST10 PRAMEF4 PRAMEF10 TAF4B CGREF1 C5AR2 ARHGAP39 TRIP13 RGS5 PTGFR ADGRB2 KLHL21 SRPX2 TMEM165 SP6 IL2RA C5orf46 ALDOA DNAH7 RNF157 GAPDH ABCA3 CCDC80 SDIM1 PAPPA CBX2 NCAPG PTPRM KLF5 WDR13 HSPA5 IRF4 NALF2 MRPS12 EGFL6 PLOD3 KCNK9 KIF23 B4GALNT1 OSR2 HSP90AB1 ROR2 EZH2 OPN3 MPP3 NOMO3 CIDEC PBX1 LPAR3 ZP3 PODNL1 IFT56 STEAP1B PPA1 DGKI MYCN C16orf46 H2BC12 DTL SLITRK4 DKK4 UTS2B GAD1 FRZB SHROOM4 BIRC5 SDSL JADE1 CYP27B1 CENPI PRRX1 CAMK2N2 SRGAP1 OTUB2 AURKA ZSCAN5A TMEM59L CDCA2 ELOVL7 KCNQ3 EXO1 DEFB132 COL11A1 SPATA17 PCDHGA1 RTL8A IRAG1 DAB2 CDC20B SCML4 THBS4 CEND1 MTCL2 OAT OSR1 FAHD2B H2AC1 ARHGEF35 TTL TNFRSF4 ADAM12 H3C1 OR2A7 GDA SLC16A11 KCNJ5 POSTN CEP152 MAP9 TGFBR1 SPA17 RFX8 TESC MST1R TBC1D16 PYGB MELK DTNA JAG1 TGM2 TMEM156 ARG2 AEN AACS KIAA1549L MVP BLTP2 PDE4D OLFML2B STAMBPL1 CDX1 BICDL1 CHML PRDM7 TEX9 NOMO2 TAF7L SLC4A11 TGFB2 FAM227A LIF LONRF2 SEMA3F SULT1C2 PNMA1 SLC16A14 GCNT3 ENTREP3 CYCS RHPN1 OR1F1 SPECC1 TAS2R4 C9orf57 FBXO39 GPR4 JPH1 RASL11B ADAMTS9 AK8 CNNM2 TANC2 SLC35E4 SMAD2 AGRN LSAMP RTL5 CPA6 GARIN1A POLR1A CCT6A GLRB HOMER1 EVC RPGRIP1L FAT1 TUBA4A H2BC15 SNAP25 GLRX SLIT2 MARS2 CRP FZD10 CDCA5 NRIP2 PLP2 F2RL3 KCNJ6 PCDHGA12 CRMP1 TLE6 SPATC1L CAPN11 BCAT2 C2orf81 NQO1 KCNF1 PIP4K2C CREB3L1 BSG CHAC1 FURIN LANCL3 DEPDC1 SLC26A2 PGAP4 TOMM40L PRND EEF1A2 IL17D ANTXR1 WIPF3 ACTMAP OTX1 MAPK12 RAET1E HES2 ZBTB38 FZD6 AKR1C3 LAMA3 PTPRR C1orf105 HMGB3 BMP6 KIF4A SDCBP2 FAM78B SEMA3G CHN1 CCDC170 TTK CALCA CGA FMNL3 ANXA5 COL6A3 CEMIP CHI3L1 DCX LIMCH1 ADAMTS14 PLEKHN1 ARHGAP18 PDE3A B3GNT5 LPAR4 SLC22A15 SIAE LPL LYPD1 LITAF FAM135A ITGA7 OGDH SLC7A2 TAGLN2 SULT4A1 TRPS1 PRSS27 CDC6 EFNA3 CA9 CYSTM1 TRPC4 PRR16 H3C13 CREG2 NHSL3 CHRDL2 BAG3 VCAN DUSP4 SYNDIG1 SHC1 IL31RA PLK1 CDH11 LRRC8E DLGAP4 EMC7 FLVCR1 PTP4A3 RHOBTB1 THY1 TAF6 BBC3 SOX4 MPP4 QTGAL ACAN USP49 ALG1 IRX5 PDLIM7 GUCY2C MPV17L2 CFAP221 DNER DNM3 FKBP14 CYP21A2 GNB5 RAB3B ICAM5 MCF2L2 CLSPN SLC6A3 MYBPHL LAMA4 TGIF1 LUZP2 RMI2 GRAMD1B NEIL3 CAVIN4 SMOC2 ZSCAN9 SOX21 PDK1 TEAD4 RPP40 GNG4 UCN MT-ATP8 MT-ND5 MINAR1 DIAPH3 KIF20A ZNF827 GPRIN3 ZFHX3 MTFR2 HSPA12B CSNK2A2 LRRC69 CPS1 MEX3B CRYBG2 PIGA PCDHGA7 CRACDL COMP GSDMC TIGAR GOT1 KIF3A RPRML TBC1D30 GNAZ THSD7A PHEX ZNF215 IRAK1 CHRNA5 SRM PRC1 PARPBP ECEL1 ABCB8 SPIRE1 GPATCH4 GPSM2 TRIM7 NECTIN1 MT-ND6 ADGRG2 PFKFB2 MRAS SLC22A11 SLCO2A1 OR2B6 NETO2 IQCK APCDD1L PMFBP1 TG DCLK2 CA8 SPTSSA ELAPOR1 KIF5A H2AC13 PCDHGC5 ITGA11 OPHN1 PDE4A PHLDA3 UBFD1 VLDLR JCAD CCDC169 MATCAP1 TMEM245 IER3 ISG15 PBK CCT3 CCNE1 H1-1 STC1 EPHA10 TPM4 PIAS3 STRIP2 CPLX2 INSL4 ARHGAP22 HSPA4L FMNL2 CACNB2 TIMP1 DRC10 HPD RTL8C KRT81 BABAM2 TRAF2 TCTN3 TMOD1 TK1 NAV2 PLXDC1 SFRP2 NPTXR CORIN AFAP1 MARCHF10 CPNE5 CYBA NOCT SIX4 PYCR1 ERC2 GALNT7 RNFT2 BICD1 CC2D2B CENPL EPS8L3 CCNB1 ANKRD29 ARHGAP11B SPRED3 ADGRG3 UGT2B11 RAB3A BNC2 MFSD6 EPDR1 CTH CASTOR2 ITGA2

Column: mmc1.xlsx-Table_S4A-Unnamed_1; mmc1.xlsx-Table_S5A-Unnamed_1
Genes (237): HAAO HYAL1 PTGS2 NEB C11orf86 KHK KCNQ1 EVA1C PLA2G4A SSTR1 GRTP1 SERPINA10 DNAJC12 CD68 F7 PPARGC1A SRXN1 PC AVPI1 PDK4 UBA7 KYNU CBR1 FKBP11 PDE7B GGH LRIG3 MGST1 APOC1 TMT1A ATP1B1 KCNE3 SLC5A6 GAS2 CYP4F11 TRIM15 DACT2 CDH16 SLCO2B1 CORIN PCK1 ASGR1 EPB41L4B SLC7A1 GLA AMN S100A14 CTH SRGN UGT2A3 NEIL3 GSTA2 RHOBTB1 FGL1 DEGS2 APOB PEX11A ARHGEF16 CD55 PDE4B NR1I2 ENTPD2 GPT CABYR XPNPEP2 PGC CMBL NR4A1 ADH6 COL5A3 EIF4EBP3 ZFP36 LENG9 SLC22A11 DDC NDRG2 PDE3A APOH TNFSF11 BASP1 TESC CPB2 CPS1 SLC13A3 GPRIN3 TTPA ANKS4B HKDC1 HPD FMO5 SOWAHA CREB3L3 NR0B1 NGEF NR1H3 CYP2C18 SMIM9 SAT1 SLC23A1 IQCH TTC22 UGT1A4 PER2 ARHGAP4 PECR ROPN1L GPAM DDIT4 CLDN2 UGT2B17 HNF4A MYO7B NOSTRIN SLC16A11 EDNRA C3 C8A MUC5B PIPOX CYP24A1 HPN CDHR2 KRT86 SGK2 MAT1A PAGE4 MST1 EPS8L3 UTS2B GDF7 ELMO3 HRCT1 C8G TGFBR3L E2F8 KLF15 A1CF ID4 AGMAT PAH SLC6A4 PTGR1 SCARA5 SULT1B1 SIK1 CIDEB PDE8B RND1 ALDOB EPAS1 PRODH2 SHROOM1 SLC16A13 UGT1A3 PBK CGREF1 CPLX2 GLYCTK UBXN10 ESRP2 KCNE4 BRD4 SLC19A3 CCL15 S100P PREB AMBP UGDH WIF1 PCCA AKR1C1 TMOD1 MLKL TUBAL3 AMT PKLR LYPD3 C2orf72 LDHD TLL2 CDHR5 AKR1C4 CALCA F2 CHST13 LRRC8C ANG MUC13 HSD11B2 GK ADH4 SLC39A5 BHMT2 THRB GCLM MYO1A CES1 ALDH1L1 KCNU1 SLC1A2 MTRR GJB1 TCF7L1 TFR2 CYP4F3 PRKACA DUSP1 UGT2B10 PKDCC MPP1 FRRS1 TM4SF5 MTTP AKR1B10 HMOX1 G6PC1 CGN HEPACAM CA2 ANPEP SDCBP2 ABCG2 ZNF331 RNASE4 SLC43A1 ENTPD1 FERMT1 COQ8A RBFOX3 AGFG2 CLDN7 FSTL4 AKR1B15 ESPN CA9 GOLGA6A AKR1C3

Column: mmc1.xlsx-Table_S4A-Unnamed_2
Genes (51): RHOBTB1 CGREF1 TESC KYNU TM4SF5 CABYR CA9 KCNU1 PRKACA NEB SLC7A1 PPARGC1A C8G HPD HKDC1 KRT86 FSTL4 COL5A3 SDCBP2 MUC5B NEIL3 PDE3A TLL2 DDIT4 CORIN E2F8 GPRIN3 MUC13 UTS2B AKR1B15 CALCA ATP1B1 TMOD1 KCNE4 SLC22A11 S100P SLC16A11 GLA CPLX2 GK FKBP11 EVA1C SLC5A6 AKR1C3 PDE4B CTH PBK CPS1 UBXN10 EPS8L3 ENTPD1

Column: mmc1.xlsx-Table_S4B-Supplementary_Table_4B_Consensus_PRKACA_shRNA_modulated_genes; mmc1.xlsx-Table_S6B-Supplementary_Table_6B_Genes_modulated_by_BLU0588_compared_with_FLC-related_genes_in_the_Simon_et_al_dataset; mmc1.xlsx-Table_S7B-Supplementary_Table_7B_Genes_modulated_by_both_BLU0588_treatment_and_shRNA_knockdown_and_with_inverse_modulation_in_FLC
Genes (1980): IGFALS ZNF662 STKLD1 UNC93A GFRA1 NAGS OR13C3 MROH2A TIAM1 CD5L PI16 MME C10orf67 DMRTA1 HHIP BMP3 CCL4L1 CHN2 SELENOH SCRN2 PEG3 RNF152 ATOH8 RXRG SEMA3E UNC13D KRABD1 STARD4 GDPD4 CACNA2D2 PNMA6A SNTG1 MAT1A LRMDA HAAO FAM107A LSS JAKMIP2 P2RX4 SCNN1D HEMGN FAM13A S100A12 SCGB3A1 CXCL2 LRRN3 PGM1 PRSS8 PAQR7 PHLDA1 OXT TUBB1 MT1H ACAA1 FITM1 EIF1AY LONRF3 SLC25A34 SLAIN1 FETUB NR0B2 FOLH1 LZTFL1 STEAP4 GATA5 MTTP CADM2 COX6A2 NFE2 TSLP TRPM8 B3GAT2 CR1L TTR CA14 CYP39A1 ARL4D NCF1 SDC3 DSCAM PBLD PON3 ZDHHC19 MPPED1 C1QC CFAP47 CCNB1IP1 ADRB2 DOK2 PGM5 FNDC5 ADGRA1 CLXN TFR2 CYP4V2 PNMA3 UGT2B15 KDF1 SMIM19 NGFR SERPINF1 SCN2A THOP1 SPP2 GPR75 SLC13A5 GLIPR1L2 CRYL1 ARC CR1 FRAT1 HERC5 NOXO1 ADGRE1 CALN1 MFSD2A ACKR5 NR1I2 PLEK2 CCL3 FCGR3B GOLGA6A HPRT1 PROC HBB CFHR5 DPF3 KLLN RORC HOGA1 FUT6 APOL6 ELAC1 OLFM4 FYB2 N4BP2L1 SMCO3 CD1E ANXA3 CIDEB CCT6B ZNF879 SMIM1 VCAM1 PLP1 CYP8B1 TCHH AXL FDPS HMGCS1 MAN1C1 GAL3ST2 TSPAN12 KIF1A CLEC4D CYP3A5 TMEM200B C9 VSNL1 SLC22A24 ABHD15 CLTRN MYO15A NTN1 GLYATL1 SDK2 ARHGAP20 TMEM121 TBL1Y MROH8 CDH23 AJAP1 AQP11 S100A14 S100A8 ASPDH JUN TPH2 RXFP1 MVK F11 DIPK1B CES4A LRRC4 CMPK2 PID1 IFIT2 RANBP3L PLA1A TMPRSS9 MMP19 MGST2 CBR4 ZPLD1 NTHL1 TRPV4 ABHD1 ATRNL1 TSPAN11 ADGRB3 SLC22A1 NLRP6 GOLGA6B NOTUM SEMA6A MORC1 TREH HSD17B8 SOBP CEACAM4 DIRAS3 PCDH9 ARK2C CNBD1 SOD1 PIM1 CRLS1 PHACTR3 SCN11A KLHL13 TTC38 MBOAT1 RDH16 SLC17A8 RMND5A HEY2 TTPA PRKCB GSTA2 KIF26A CDC50B VTCN1 KCNJ13 SLC22A25 TFPI2 NLRP11 DRD1 ARHGEF10L IFITM10 ACAT1 ZCWPW1 APOH EPO PCDHAC1 DNALI1 OSBPL6 C1orf115 GCK SAMD4A USP18 SULT2A1 PIK3AP1 COLEC11 GASK1A MAP1LC3A FBP1 CYB5A GSDMB PNPLA3 NFIA GPD1 GREB1L CD1C IQSEC3 MMAB GJB3 RHBG CYP2A6 ZNF367 RCL1 SLC4A1 ELF5 PEMT PTMS GRAP GZMM IL10 TMEM25 CTNNA3 C2orf72 FMO3 CNKSR2 MCHR1 TSTD1 PLEKHA4 SCN3A FUZ LILRA5 IL20RA GPR142 ESPN STMND1 SCIMP LINGO4 GRHL1 GARIN2 CYP2J2 PAQR9 PRSS22 PTCRA GCAT BACH2 MATN2 ST8SIA3 KCNJ3 GPLD1 FTCDNL1 CFL2 KRT73 UGT2B10 ICAM4 TMEM176B COBLL1 RTTN CDK3 MEI4 TPSAB1 SIGLEC7 CCR1 CX3CL1 FXYD3 PCDHAC2 FCAR CAT SLC43A3 ACADM XKR4 DPPA4 AMBP TMEM125 UGT1A1 DLEU7 C1QB HYDIN FPR2 P3H2 FADS6 CBS CD163 OR2W3 ART3 CSF3 INMT MAPK4 FMO5 CUX2 FRMD7 KCNAB1 PPP4R4 SYT7 FAM229B NFAM1 DHRS2 RNF144B ABCA13 BEND4 FAXDC2 FRRS1 LHX2 FBN3 AMOTL2 PTPRS SHBG SLC30A10 UGT2B7 CCDC184 CRYAA CEBPD MYO3A BMP5 HLX ATP7B ADIRF RALGPS2 EBPL CYP3A4 CBLN4 PKP2 USP51 SYNGR1 ITGAD LRRC75B ALDH1L1 SGCZ GMPR SERPINA7 HDAC6 XPNPEP2 ZNF682 F8 RASL10A SMIM14 LRRC3 CYP4A22 AIG1 FAAH CYP26B1 CNDP1 SYT17 PDIA5 SLC28A1 MAOB BHMT YPEL1 SIVA1 RAG1 RD3L HCAR3 LRRTM2 LIFR GRHPR PLSCR4 PLCXD2 CDH2 ADI1 MROH7 CSF3R BCL2A1 ADRA1B ALAS2 AP1M2 ASMTL PSAT1 TXNRD2 GAMT ADCYAP1R1 EXOC3L4 ESR1 S100A1 CCL16 CPA3 PM20D1 GLUD1 CLDN19 TEKT2 DCT FUT3 LILRB3 HSD17B11 TMEM71 NECAB2 GLYCTK SYDE2 CLEC1B SAA4 PAGE5 MAFF PRODH2 SPTBN2 ATF3 FGL2 PMP2 MYO16 SLC16A1 HBA1 RGPD2 G0S2 SEC14L3 SLC25A18 SLC19A1 DHFR PECR NCMAP SLCO1A2 KCNN2 LRRC55 FOSB STAG3 TENM1 VIL1 RPS29 SLC27A5 CYP2D6 OPRK1 KIRREL3 BPI AQP9 LRRTM4 TP53I13 RAB39A ATF7IP2 PTK6 SPIC CAND2 S100A9 MS4A6A CFAP90 SIGLEC15 SORCS1 SULT1A2 C1orf53 PKLR CD83 EVPLL NT5E ETFDH HAS2 RASGEF1B B4GALNT3 ZG16 RTN4RL2 SLITRK3 GBP1 SERPINA4 LRIG3 SSTR2 EPB41L4B TUBE1 MLF1 CPNE6 TEX30 C9orf43 ECHDC2 SHROOM2 BEX3 CFD EYA4 CCBE1 MUSK SLC19A3 KCNH7 BPHL APOC3 ASXL3 SRCIN1 C14orf180 HSBP1L1 FNIP2 ALPL MYRIP MRPS6 C5AR1 YBX2 PPBP ABCA6 SYT15 ACOT4 ZNF648 C19orf12 OR13C9 C4BPA P4HA1 C1orf21 TMT1A NMRK1 SLCO2B1 C8A TADA1 PCK2 TMEM150C FAM3B PLAAT3 CNST DGAT2 HRG CD82 HPR SACK1B JCHAIN ZBTB18 UGT3A1 ADGRG6 SYT10 TMPRSS4 PACSIN3 S1PR5 LRRFIP2 PGAP3 CTSG MTHFD1 CLEC4C ADGRG7 SH3RF2 CMA1 FMO4 TMEM132D CXCL14 ALDOC FABP1 NDRG2 TLR4 ZIC1 PLG SORL1 NFKBIZ DHRS4 CAMK4 C1RL HS3ST3B1 XAGE3 GYS2 ENTPD5 ACSM2B CFTR ELOVL6 SOAT2 SATB1 CLEC3B KBTBD11 RGSL1 DHCR7 PAK5 PLCL2 CMBL ADRB1 APOF MARCO ZNF268 CEACAM3 MYO1B ITCH EHHADH BMP10 FOXD3 EFNA2 MASP2 APOBEC3A ARSF RGS18 NIPAL1 ARHGEF38 GSTT2B KIF6 KCND3 PGM2 PKHD1L1 ABCB11 CXCL3 KDM8 FGFR4 ABCA9 SLC16A4 GHRL HSD3B2 KLF12 TST PLGLB2 NPC1L1 TDRD6 BEX1 ACSF2 ADAM11 CCDC68 GFRA3 CTF1 CD36 IL17RE GNG5B HK3 TOM1L1 KCNK17 ECHDC3 RFPL1 HDC P2RY13 ADH7 TMEM52 SLC22A7 LRRN1 SH3BP2 SLC5A1 DNMT3L RND2 F7 VWDE ASB4 SLC52A1 SIRT5 SORD ZNF311 LILRB2 SH2D4A APOA2 GABRP GRHL2 POFUT1 UROC1 SYT1 CYP4X1 SLC2A2 TCF21 KLF4 ESPNL BOK CCDC73 FAM169A LILRB5 MEFV HS3ST3A1 LARGE2 RIC3 PLPP3 TBXA2R RETREG1 SKAP1 NRG4 CFHR4 CEBPA RTN4RL1 USH2A LIME1 NIBAN3 PDK2 ART4 LARGE1 CYP4F2 MT1M AVPR1A AUTS2 PNMA8B CLEC4M MORC3 MAJIN CXCL12 HABP2 ACSL6 FAM151A FAM149A GSTM5 FOXA2 BAIAP3 GLUL GPM6A GLOD5 C19orf38 UPB1 GGACT FHOD3 RALYL MYL3 SMIM9 HJV SLC25A20 SLC45A3 SIGLEC11 CAMK2N1 SLC35D1 C12orf42 GADD45G LGI1 CD1D TTC7B GPR158 FREM1 PGLYRP2 MPDZ CFP VMO1 TCEAL2 CABP4 SLC25A27 C8orf82 EBF4 ABCG8 CD81 ENDOU GSTT2 NAAA TRAPPC3L GNAT1 MARCHF2 CYP7A1 HSPB9 SMLR1 SHMT1 GNPNAT1 SFTPD GHR RAB17 HPGDS DCXR AMT ENO3 PTPRB ANK3 ZC3H12C FREM2 FRAS1 HMGCLL1 BRINP2 KIF19 HSD17B14 NRG3 AGMAT ZFY GALK1 IL11RA BTD AFF3 PPARA EDNRB ARRDC3 PRAP1 AADAT STARD10 RNF125 KCNJ15 CPEB3 MBNL3 CFAP161 EPHX1 SOCS6 CTSL NDNF PCYT2 ASTN1 SPDYC ADGRE3 INSIG2 KLF11 PRSS12 SLC25A47 ITGA9 HGFAC CNTN5 IL23A IRF6 DPT LRRTM1 F9 SIM1 MMUT LPA PIGR GPRIN2 CYP2B6 LGSN ACSL5 NREP GJB2 TRIM58 PLEKHA6 LILRA2 GPR83 CRPPA TRHDE LDLR PGRMC1 PRELID2 VEPH1 NPR1 TMEM200C NLRC4 HAO2 ACOT2 VIPR1 PROZ CHST7 GDF2 HOMER2 FPR1 PLK3 SELE NLRP3 BEX4 GRHL3 PCOLCE2 CGN DSG1 SLC27A2 TNF CA1 IGFBP2 NAT2 SLC17A2 BKGD FGFBP2 GPAM CD300E UGT2B17 AGBL2 SC5D KCNK5 INHBC NECTIN3 MTUS2 PLEKHB1 OCLN SLC38A4 CES2 IL1RN RET CHST4 SULT1E1 RSPO2 DSG4 TESK2 LILRA1 CYP11A1 SKIDA1 SLC37A4 AMHR2 CHST13 PCP2 CYP3A43 CMTM2 SYT12 ZNF471 HSD3B1 AZGP1 ST3GAL6 EFCC1 RAB26 GFI1B CFHR2 COMT ZNF577 RASL11A VWCE FAM110C SRD5A1 ZNF334 SNCA IL1B MYO1F HS3ST4 TKFC EDAR PTCHD3 PYROXD2 LBX2 SERP2 NPR2 FCRL1 ITIH1 ALDH9A1 CCL14 ALDH6A1 CFAP410 A1BG PRSS36 SERPINA10 IGF2 EPS8L2 RSAD2 LST1 KLB PGGHG SSTR1 PHOSPHO1 LRRN4 NAT1 TRPV6 ACOT12 EMP2 SUCNR1 FRMD1 MMP8 PNPLA7 SLC39A4 TMEM139 ADCY10 IGSF9 TXNIP PTPRN2 FGFR2 PTH1R CYP4F3 FAM180A NCKAP5 HAP1 ECI2 RASL10B SEMA3D SUN2 TKTL1 BRIP1 SLC39A5 FGF10 CDHR5 SPSB3 ZNF536 CCDC158 WNT11 BLNK ST6GALNAC3 IDO2 MLIP TMEFF2 ACSL1 FAM135B C6 C8B ATF5 KLHL33 TACSTD2 GOLGA8M L1CAM SCN9A SOX5 ADCY1 DMD SERPIND1 FAM163B SIGIRR AGMO C1orf162 ACADS TRABD2B ANXA9 AADAC HSDL2 ABAT GRAMD1C SUSD4 ATP23 MROH2B HBD ACSM5 XYLB ARMC5 NAT8 WNK2 BAALC MREG RHCE IL17RC ANO1 SLC9B2 DDX25 DBH ST6GALNAC2 CD300LB CHADL CES5A B3GAT1 ACSM2A CYP3A7 CD9 ALAS1 GATM SLC23A1 TMEM26 FCGRT OGDHL TMPRSS2 MTHFS FBXO2 F10 SACK1E PMM1 RNF212B NIPSNAP1 PTPRD EMILIN3 WDR72 DGCR6L HP PCDH20 SMAD6 RAB3IL1 C2CD4B SARDH CPB2 ECM1 IRF7 NAB2 FCRLB FEZ1 GPM6B BCHE DHTKD1 CHRM2 GABRG1 ENHO WNT7A LILRB1 PTGR1 CYP2C8 TSPOAP1 PDZRN4 GRTP1 FUOM FAT3 PDLIM2 SYCE1 PRRG4 FTCD FCN2 CLDN4 BCO2 CAPZA3 LILRA6 SLC30A1 CYP7B1 FCER1A NTF3 PHLPP1 DUSP10 CYP2C19 SLC25A1 CYP4A11 APBA1 DNASE1L3 MYCT1 C16orf96 QRICH2 MEGF10 EPCIP AZU1 MASP1 LGALS4 SLC6A13 TMEM86B KLHL4 TNN ADGRV1 HAGH ZNF385C RBP5 PYGL INS-IGF2 NFATC2 ANGPTL7 PRIMA1 FOS ESRP1 CPN1 SHFL SNTB1 ALDH2 KLC4 ZNF385B ITLN1 MAB21L4 DYNLT5 PTGDR2 AOC1 RENBP UGP2 APOL1 TPRG1 NUDT6 PRSS50 EFHD1 SEC14L4 DOK6 CXADR ACOX2 ALKAL2 KHK DHCR24 SELENOP CES3 DPEP2 KLRF1 DNAJC19 SLCO1B3 CMYA5 SLC26A5 LIPG NR5A2 NRG1 CNPY3 GALM LIMD2 RFNG PTN TEKT5 SLC66A2 TP53INP1 CECR2 SPOCK3 SKOR1 PLGLB1 SLC25A21 CERS4 PZP PHYH MLANA MELTF FCER2 SLC22A10 RSPH4A SFRP5 TRPC5 APOA1 SRPX EPOR TERB2 COLEC10 ADH1A KANK4 ZNF354C SH2D1B TGFBR3 NHSL1 CD300LG SLC25A13 CCL2 ECH1 TEDC1 CLEC4G DUSP14 C1R PER3 KLKB1 ANPEP NUP62CL TCEA3 ST14 CP TMEM82 LTK TSPAN7 STPG2 NUDT4 ASCL2 CHDH TBX20 VPS37B BMPER ACP5 C1orf210 VNN2 VSIG4 FCGR3A RHOB CLDN3 ADH1B ST6GAL1 TREM1 FGF23 CCDC152 JUND TRIB1 FAH NR1I3 MSMO1 RIPOR3 GCSAML TREML2 OTC PRH2 TUT7 C1S PDXP SIRPB1 RGS3 TEK PPP6R2 PRKAR2B PLAAT4 F2 ACBD4 COL11A2 CYP1A2 SLC2A9 PITPNM3 NTN3 BNC1 HSD17B13 ODAD3 SLITRK6 HSD17B6 MGAM WNT5A PADI4 PLEKHG7 PACRG SHD CPAMD8 TUSC1 CYP2C9 SPIB ACADSB ITIH3 PLEKHG6 DACH1 IL27 MACROD1 KLF10 ROPN1L FGD4 SIGLEC9 ENPP3 LRRC19 RUNDC3B MYH7B GGT6 B3GNT8 IFIT1 SEZ6L SLC6A19 SLC3A1 KRT19 MOGAT3 TRDN COL6A6 SPSB4 AFM ACADL PRPSAP1 GP1BA HLF EDN1 SLC38A11 BHMT2 OSGIN1 GNA14 BBOX1 CCL28 SEMA6C TMCO6 PROSER2 CAPN5 SLC31A2 GAS2 OIT3 ACY3 DNAJC12 SFRP1 SLITRK2 TMEM47 SHH DMGDH ACOT1 SLC2A12 DHRS12 PACSIN1 ROBO2 RSPH10B MEST KRTCAP3 FLRT1 GABRA2 MAP3K21 PRXL2A FXYD7 AGL NANOS1 CXorf66 SERPINA5 LMNTD2 AGPAT2 GLP2R CBX7 RMDN2 SERPINE1 PANX2 OAF HAMP SLC47A1 LGALS12 P2RY2 GRM8 SH3BP5 TEF CAPN12 PEX11G GIPC2 GJC3 OAS1 TIMD4 CIMAP1C CETP SLC60A1 POU6F2 MRGPRF GBP7 PLAC8 MT1G IL1RAP TSPAN9 DTX1 WNT5B ADAMTSL4 ACOT13 PPP1R3C PIPOX ERF GSTZ1 TLCD4 GCHFR HMOX1 ZNF358 DEPDC7 CASR CENPV PXMP2 SLC2A4RG IGFBP3 MST1 C1orf226 ORMDL3 ELAVL4 PVALB KCNJ10 KIF25 SLC15A1 DCHS2 THEMIS2 ALLC ZNF511 TENM2 SLC34A1 GPR88 ZSCAN18 NSUN7 NDST3 IFI44L NCAM1 CD302 DPYS CD160 TTBK1 HAUS4 SHF TNFRSF11B HNMT OR10J5 C2 RAB25 CYP4F12 ITPR2 NXF3 PLIN1 EHD3 NAALAD2 TAS1R3 OR13C5 CSRNP1 HMGCL SLC28A2 TNFSF10 ART5 NOS1AP EBI3 MYT1L LIPN TNFSF11 ACE2 CXCL1 DPEP3 SLC19A2 COL28A1 GSTA1 IFIT1B SLC8A1 LCAT AKAP3 FCN1 TPPP2 ASB9 ZNF470 KCNK1 PDE6G FCN3 ACKR4 DHODH ASPA TMSB4Y HSD11B1 GPER1 ARHGEF40 PAMR1 ARID5A KAZN SQLE AKR1C4 NUDT10 IFI27 KCNE1 ALB SLC6A1 HMGCR SGCE CLDN1 PCDH15 SMPD3 TOX2 KRTAP5-9 SLC26A1 SLC5A9 IL13RA2 FGF21 ANXA10 TCP10L SYTL4 TM6SF2 ADH4 ACSM3 RASGRP4 TIPE1 DBI ZNF676 PRR18 MDGA2 PKD2L1 FADS2 FAM9B MAOA NRAP PPFIBP2 ERVFRD-1 SERPINA6 HPX SLC6A20 BLK CNTLN IL17RB ST3GAL1 OR13C4 C11orf71 NOS1 COL18A1 RIPK4 PMEL CMTM8 PC SLC16A9 APOA5 PPP1R15A SEMA4A AGXT FAM124A ANG GCOM1 ACAA2 ITIH2 CD274 PLA2G12B GNMT CALHM6 PCSK9 CD300A KNG1 VPS37D FOXN2 TMEM170B PLEKHF1 TMEM220 NLRP14 LY6E CXCR2 OLFML3 CLDN14 IGSF10 XDH MAGEH1 IFT46 NRXN1 CISH MOGAT2 DDT RTP4 TSHR GNE EBP PPP1R1A SLC10A1 SAT2 FBXO40 CYP26A1 DSC2 PIK3C2G BICDL2 SLC18A2 NCR1 POLR3GL CCL23 DPP4 TRIM63 MEIOB USP44 RGL1 CFAP46 RPS6KA6 NPAS3 GPC6 SLC27A3 CD14 CCR9 IL22RA1 PATZ1 SPI1 GCKR CFB GNAO1 HAO1 UTY SOX10 CDK18 CPED1 PHGDH NGF TPST2 SEMA6D IYD MAP3K13 ACSS2 TMEM252 ASGR1 CCDC150 ALAD COL27A1 PDE2A LRFN5 TMEM97 LNP1 TNR VIPR2 PRG4 YPEL2 CHRNA4 ETNK2 SCG5 ADAP1 COL25A1 AGTR1 ACAT2 TINAGL1 ABHD5 SOCS2 ROS1 ZFP1 ELFN1 LDLRAD4 UNC79 GNRH2 ARVCF CAVIN2 CCDC178 SLC7A8 SH2D6 ALDH5A1 PCP4L1 GFRA2 TTC36 AKR1A1 CES1 TF NTRK1 HPN MMRN1 LPIN2 FBXO6 MGMT LYNX1 RIPPLY3 FBXO15 AGXT2 PTPRT LRRC31 PEG10 PLAAT2 FOXO1 SERPINC1 SHB MRC1 MAK SERPINA11 SEMA4G TMEM63C CDH19 LRAT ADAMTSL3 PLD5 HORMAD2 PRLR NR2F6 OXER1 GATD3 KCNK3 P2RX6 CYP1A1 PFKFB1 IGLON5 FXN DPYD ALDH7A1 NOL4 RAD51AP2 TMPRSS6 FRMD4B GPR82 FXYD1 PRR22 H1-10 C1orf116 SLC22A9 SCP2 GCDH CLVS2 IMPA2 TRPM6 SERPINF2 VWA3B GALNT14 ADTRP NR1H3 CSAD GLYATL3 MBL2 SLC5A7 LEAP2 CHAD CYP2A13 SEPTIN4 A1CF AKR1D1 EPHX2 MAG CYP4Z1 DHRS1 TMEM232 CYP27C1 IL33 SMO IFIT3 EPHA7 CTTNBP2 SH3GL2 HCAR2 OTOA SCN7A C21orf91 AHSG PTGS2 FFAR2 THRSP ANKRD55 ABCG5 DYNLT4 CBLC PROM1 SELENOO DAB1 ECRG4 POMC MFAP3L FZD9 ANGPTL6 DLGAP2 FGR TMEM45B ITGA2B CD244 CD180 BAIAP2 ABCG2 CDH4 DDTL SALL4 BCL6 PDE8B GREB1 LRRC25 RPGRIP1 MRPL23 ATP13A4 C9orf72 SEC14L2 EPHA1 RCAN1 CHRDL1 SYBU SULT1A1 CYP27A1 ARMC3 IDNK APOC1 KCNMB2 F13B HEPACAM NEIL1 GLYAT SLC16A12 PPP1R3B ERICH3 CILP ATAD3C ENPP7 CAMK2B ETFBKMT GATA4 FAM227B STEAP3 CGNL1 KIF12 TENT5C UAP1 PANK1 IGFBP1 CLDN10 VNN1 CARHSP1 FABP3 ZNF572 DCAF11 ENPEP QPRT ZNF502 NYAP1 MRO ID2 NLRP12 LAG3 CNGA1 PCLO PROK2 ARID3C ELOVL2 SIGLEC14 AMACR FHL1 CXCR1 KCNH8 FERMT2 ZYG11A ZMYND12 GPR143 PRSS53 NRN1 IGSF23 NEU4 PLIN2 ACACB SPINT2 HMGCS2 TEKTIP1 CPN2 IHH CFHR3 FOXN3 QSOX1 TMEM37 TMIE PDE11A FANCC RASGRP2 LIPJ P2RY12 SUGCT OLFM1 SLCO4C1 GPR162 GALT ARHGEF26 TJP2 HGF C11orf65 ADAMTS13 AQP7 LRP1B APH1A SLC51A SIGLEC1 BTNL8 NTN4 MMP7 BDH1 SLC6A12 CEACAM6 AR RAB27B HBG2 CBFA2T3 TCL1A METTL27 DYNLRB2 SCNN1B CYP2S1 TMEM132C TDRD10 NHERF2 RAD9B CCL24 PIK3R1 FGFR3 WDR17 LRRK2 CLEC4E ENPP6 ANGPTL8 ZPBP MYORG GADD45A FCAMR LRRIQ1 KCTD16 IQGAP2 MS4A2 CD4 SAMD5 RPS4Y1 PER2 ADH6 CABLES1 TIPARP MARVELD3 PALM3 LIPC PGAM2 CFAP91 PEBP1 GCGR P2RX3 EVA1A LRP3 TMPO MPST CFHR1 RIPPLY1 TNNC1 LGI4 CRHBP WNK3 FCGR2B NT5DC3 STAB1 RGN HBA2 COQ10A JDP2 SFXN5 ENTPD8 GPHN SYNE4 ADM LIPA THNSL1 PDCD1LG2 RASSF5 STAB2 SLC16A10 CARMIL3 GALNT3 ADAMTSL2 MEP1B SLC24A2 ZNF175 JUNB SLC6A4 CD300C LSR IFNLR1 MMP25 FRMPD4 NSUN6 PHYHD1 EXPH5 TBXAS1 DEFA3 NFKBIA ADGRA3 LYVE1 FOXA3 AMN PHYHIPL ADRA1A DNAH6 PEBP4 BEND7 PCSK2 RAD54L2 TXNDC16 CYP2A7 SLC7A9 KRT1 KIF17 ADRA2B NUGGC ASTL RTP3 PRAM1 DHRS4L2 DIO1 PRR5 SELENBP1 FBXO7 ATP11C SLC16A2 DAO RARRES2 GRIK3 APOM MYCL F12 DDC
